Source: Rummagene, which extracts columns of genes from supplementary tables. Genes are given as human symbols even where the study used another organism, and not in the table's order.

Genes (1075): SLC22A5, WIF1, PDZK1, SLC17A9, LIN7A, IGFBP4, LRRC8C, NUDT12, AGPAT4, RASAL1, AP4E1, LRP1B, LPO, COL25A1, COL14A1, CDO1, SFRP2, RFC3, CES4A, PGD, CKS2, WBP1L, SMARCA1, CCNYL1, NCOA7, MYT1L, ADGRA2, RETREG1, ACSM3, TBC1D8, MAD2L1, COL5A3, LUM, SUCO, GYG2, SLC1A5, CRYBG1, TAX1BP1, TMF1, RBP1, NEIL3, ZNF268, HHLA2, CIMIP4, SERPINF1, CEP55, SFT2D2, SLC41A2, GINS1, TBC1D9B, RELT, AK2, SCG2, CENPK, GDF10, STARD8, TMBIM1, PAFAH2, EPAS1, ACSS1, DPP10, PLEKHB1, SULT1C4, NUPR1, GEN1, RXRG, SEMA7A, SERINC2, RER1, ADAMTS15, TRIM46, IGDCC4, PREP, SRA1, FNDC3A, DLK1, RGS2, TMEM184A, LRRC17, ESCO2, DNAJB9, SLIT3, IDH1, CMTM8, SND1, NCAM2, DDX1, FSTL1, ROBO1, PRND, RPS6KA3, RNF213, CPEB4, FBXO5, TTC39A, CCL8, IFI6, MROH2B, COL11A1, PAM, TBC1D14, RASGEF1B, MGAT4A, S100A2, KIAA0513, RORA, TMC4, NBAS, PACSIN1, NDC80, SLC39A12, MXRA5, PIGR, HYAL4, EPB41L4B, GRID2, ACSM4, CDH11, SCN4B, CPZ, WDHD1, MERTK, HMGN4, DOCK7, DGKB, MX1, ARL15, ISOC1, PLIN2, CLSTN3, ALDH1L1, EMILIN1, LTBP3, NOP9, ERLEC1, HEG1, MYOF, CDCA7, ATP2B1, DAAM2, PPP2R2C, KIF22, PLEKHG1, E2F7, ARFIP2, LYN, PAEP, ARL5C, AURKA, SHMT1, IQGAP3, MPDZ, SCN2B, CDKN3, PCDH18, GLB1L3, IVD, MYH10, COL5A1, TOM1L1, SLC30A2, AQP3, HAS2, BCAP31, MATN2, COL1A1, KIFC1, TPM1, MICAL2, SEMA3A, RACGAP1, IFNGR2, MUC15, SPC24, WNT2B, HPN, ADRB1, TMEM131L, IKZF2, SLC39A8, ELL2, DNAJC3, H2AC21, TYRP1, CDCA3, NID2, SIL1, LRRC7, MX2, MFSD12, KCNB1, SLC20A2, PCK2, FCGR2B, APLN, DAPK1, TMEM120B, MPC1, FOXM1, BUB1, DHCR24, OLFML2A, ANLN, ARL4A, SLC35C1, PTPRD, FAM110A, RAD51AP1, AP2S1, PPP4R4, GIPC2, PRXL2A, FZD5, KIF23, ITGBL1, NIBAN3, GPR83, KNTC1, SDC2, BRCA1, STAR, UNC13A, HS3ST1, MOXD1, SEC11C, LRRC39, H2AJ, TPD52L1, CSN2, ATP2C2, PAPPA2, OTULINL, CTTNBP2, EGR2, CRACD, SLC22A17, SLC22A16, SLC2A9, CALCOCO2, PIEZO2, THSD4, LPCAT4, HTR2C, BRCA2, KNL1, MMP2, SPTSSB, HACD3, TRPA1, SPP1, DOLK, HNF4A, MFSD2A, SPTLC3, FCRLA, PCNA, H2BC3, TSPAN1, ACO1, PHLDA1, SLC9A1, ARG2, ADIPOQ, ADCY10, DENND3, COL4A5, RRAGD, KY, MANSC4, ANTXR2, PANK3, PCDH10, TC2N, IRS1, PAX8, ADGRD1, ATP13A4, ELL3, INPP4B, BTN2A2, PRSS22, JAK1, TBX5, STON2, DCDC2, P3H4, SLC29A3, CPLANE1, C5, PDE4DIP, SMC2, PDGFRL, NAV2, CIDEA, ZFHX4, FASN, LRRC66, FGL2, CYP1B1, KCNJ15, ISG15, PTN, FBN1, ASAP3, MYB, SYP, ANKRD33B, PYCR1, POLE, FXR1, PTPDC1, SVEP1, MYL4, EPHA3, ANKEF1, POLQ, TTK, MCM3, MRC2, CKAP2, TMEM25, SLC7A11, LRP2, MCM6, SCP2, AARS1, GCH1, LGR5, KL, DZANK1, DDIT4L, TIMM8B, GAREM1, ATP10A, POC1A, ADGRF5, KIF2C, VIPR1, FAM20A, LONP2, HKDC1, MASP2, NEFH, ANGPTL4, CHRD, FOXO3, LRATD2, GLDC, PTGS2, IGFBPL1, PLXDC1, TRIB3, TYR, CENPW, AADAC, TRIM36, JDP2, SLIT2, TCIRG1, RASEF, KIF14, RBP4, PCDH9, FABP5, YIF1A, PARPBP, DPYSL2, PROM2, KERA, PI15, ADAMTS4, PLOD2, ATAD2, DIO2, ZDHHC20, OLFM2, SLC25A29, MASTL, GPAM, CDH7, RBPMS2, CDC6, PLIN1, ST6GALNAC2, AGPAT2, SIGLEC1, USP13, DPYSL3, KRT75, ADCY2, KCNC2, CYSLTR1, ATL2, COL21A1, RND1, PPP3CC, ETNPPL, GNE, UNC13B, PLK4, CCL28, EFHD1, CTNND2, H2BC5, LTBP1, SCRN1, EBP, PKP2, PAH, ADAM11, DNA2, GABRP, DNAJC22, GAS2L2, TRIB1, ECM2, SGCB, PLCL1, DBN1, CENPT, CSF2RB, ADAMTS9, IGFBP3, SLC13A2, TOP2A, ANGPT1, DZIP1, ODAD2, NTNG1, SMOC2, LY96, ZNF521, TNS4, ORC1, CXCL10, EPHB1, ISL1, CPT1B, MIS18BP1, ATAD5, FAM167B, SVOPL, HMMR, ALDH1A2, FOLR1, HOXC5, CYTIP, KCNK6, ALDH1A1, ANGPT4, SRGAP1, LIPG, FREM1, PLA2G4A, TNFSF11, PLCH1, MATN3, TJP3, CEP152, NTRK2, TMEM59L, MPC2, DNAJC12, E2F8, FANCD2, GABRR1, GPAT4, PYGM, TBX3, GSK3B, RECQL4, SH3GL3, MYBPC1, LAMA4, MSMO1, PSPH, VSNL1, CMYA5, NEK2, CHEK1, MKS1, C9orf152, FKBP7, LCN2, ARHGAP26, ALOX15B, PLLP, FKBP10, LRRC20, CLEC4F, SEC16B, GPX3, DEPDC1, SKA1, THBS3, INSIG1, SQLE, KIF18A, RASSF4, DPEP2, PRC1, PCBD1, ATP13A5, NRK, CSN1S1, EXOC1L, PHF19, AEBP1, DNAH11, GRAMD2A, TUB, PTHLH, ASTN2, ARHGEF40, CLNK, LMNB1, SLC5A1, GPATCH8, SMARCD3, ITGA4, SLC50A1, ROR2, APLP1, CDCA8, H1-3, GPRC5B, LAMTOR2, ADGRG2, PLSCR1, SLC5A5, MOCS1, ELAPOR1, CAPN6, CCN6, HELLS, SLC1A1, LGR4, CCNA2, FABP3, H2AX, SRP54, FMO3, LRP3, ERO1A, GRIP2, SLMAP, CXCL6, KIF26B, PLK1, IDI1, RBM46, ZNF185, CNTNAP4, STK10, ACSL1, UHRF1, LRRC8A, LARGE1, CCDC80, COL1A2, CSN3, TMEM132C, SHISA4, COL6A5, POLE2, MRPL14, TIMELESS, TARS1, TBC1D30, SCCPDH, CA11, CDH3, RGS3, SRPX, ATP2B2, ANK2, ACTR8, CARMIL3, SLC24A4, SORCS2, SSR3, AXIN2, KIF18B, SPC25, GRIN2A, LRIG1, ENPEP, UPK1B, ANKH, GCA, C1orf210, CD274, ACSS3, OCLN, IGF1, SPACDR, PFKFB1, CXCL14, YARS1, SRGAP3, AUNIP, FKBP9, FAT3, SCD, LIG1, MOV10, EFS, GREB1L, HK1, ATG12, DEPDC1B, FBXL5, RAB2A, SERPINA5, NAGPA, SLC24A3, HSPB8, PCDHGC3, CENPH, ACSM1, IFIT5, HJURP, HHIPL2, ARHGEF39, MAP1B, ALDH3A1, CPED1, TROAP, GPR63, IL12RB1, PTGFRN, AR, BARD1, PENK, PRADC1, DGAT2, PCK1, RAMP2, TICRR, GREB1, H2AC12, CIDEC, ISLR, SLC1A4, RAD51, COL5A2, TMEM182, NFE2L2, BFSP1, BAG3, BNC2, LGALS1, MXD3, SULT1C2, PDZRN3, SPTBN2, DCAF6, ANGPTL5, BUB1B, SLC38A3, RBL1, SCG3, ASS1, AURKB, BIRC5, COL16A1, TRPS1, WSCD2, ASNS, LCN1, CDH16, EPHB2, SLC39A7, ANKRD22, ECHDC1, FXYD1, QRFPR, XDH, WNK3, IGSF10, LBP, MND1, TMEM171, ASPM, DTL, TCF19, NUSAP1, ADORA2B, SLC43A3, MYD88, HEBP2, CDC25C, ADAM12, TMEM106C, EPHA10, GALK1, STMND1, MAP1A, UGT1A1, TECTB, NECAB3, MT-CO1, TLX2, SLC34A2, FAM111B, ADAMTS7, PPARG, ZWINT, FAM234B, PLEKHD1, COL28A1, ADAMTS16, CENPL, THRSP, ELF5, KEL, LAMP5, CHRDL2, KLHL13, TRAF3IP3, CRYM, CCNY, RNF130, ARHGEF16, PLEKHS1, SPARC, HMGB3, C9, PSD3, CCPG1, AASS, CYP17A1, RAB25, ITGA8, BTN1A1, SP5, FBLN5, CENPP, SUOX, SERHL2, CHKA, SLC1A2, ADAM33, COL6A2, OIP5, ADGRF1, BRIX1, UNC93A, DMXL2, MCAM, ZNF280C, CISH, RELL1, UBE2C, CDKL1, FZD2, ALB, PSD4, P4HB, IGFBP5, FAH, MDK, SPPL2A, DUSP6, ALOX15, STRA6, PPP1R42, ETNK1, LZTS3, PLEKHH1, PTTG1IP, TMC5, XAF1, LIPH, NFASC, RHOU, FN1, TMEM68, LOX, LYNX1, THBS4, PIMREG, SEC61A1, MELK, SLC3A2, TMOD4, SEC62, MMP16, DKK1, RGS4, FSCN1, CAD, ABI3BP, PLA1A, CXCL9, NALCN, H2BC26, SACK1D, CTNNAL1, FAM78B, AUP1, RAPGEF5, PTK7, CEL, RIMKLB, CCNF, ITGA11, BDH1, MAP3K19, ABCG2, LTB, ATP8B2, DMRT2, BICDL1, PCOLCE, PCDH1, MCM4, CCNE2, SULF2, RAD54L, FKBP5, ASGR2, CSMD2, TF, DLG2, DCN, LMTK2, CDC20, SBSPON, SLC60A1, TRAM1, KIF20A, UGT8, DNASE1L3, CMTM6, SLC2A1, GPR160, SLC25A4, CRABP1, MCM5, EPHA4, MFF, SOWAHB, AJAP1, IFI44L, SHISA2, CNTN5, TRERF1, CCNB2, PRR11, S100A12, CD14, SMG6, GPR68, EFNB2, CST3, PIM1, CPAMD8, FAM221B, SDSL, KCNK1, MS4A1, LYPD6, SIDT1, CLGN, TPST1, TSKU, ABCC11, CKAP2L, SUSD1, NCAPH, CITED2, CAPN5, NCAPG2, NUCB2, RCC2, MCFD2, RASL10B, ACLY, ESPL1, CXCL11, TNC, KRT15, SUV39H2, BCHE, PALMD, XPNPEP2, TMEM144, KATNIP, AKAP12, NAA20, CDK1, USP12, SCD5, NUP62, LRP1, B4GALT1, BLM, SERPINH1, TTF2, PEG10, GABRB1, VPS29, CA4, SLC7A5, SFRP5, VPS35, LGI2, ELOVL1, COL6A3, PROM1, SLC23A1, LRIG3, TMEM132E, RSPO1, FRMPD1, AGPAT1, GRAMD1C, MTMR7, RNASE4, NKD1, P3H3, TNFSF13, SLC5A9, MAGIX, MMRN2, UGP2, GBP5, PIEZO1, TONSL, BZW2, FGFBP1, TPD52, CRTAP, NRL, ATP8A2, DES, SLC25A21, TENM3, SYTL2, FLNC, ZC3H7A, TYMS, GNMT, GCNT7, DLGAP5, PLA2G12B, ATF4, FBLN1, APOE, GCAT, PCDHAC2, KIF4A, S100B, ACSS2, OGN, LOXL2, FAM20C, SLC36A1, ERICH3, SEMA5A, NPHS1, CENPF, TTC23L, PIF1, SLC16A9, CNTN1, RECK, VCAN, CCDC160, CAMKK2, FGF7, BCAT2, PDGFRA, MST1R, CHAF1A, GALNT5, EXO1, TGFB3, S100A4, GP2, RIMBP2, IFIT1, ALDH3B2, FRRS1, MIGA2, ALDOC, LPIN1, MFGE8, NUF2, USP54, CHGA, CDCA2, PLCG2, KCNAB1, DCLK3, ARNT2, PSAT1, GADD45B, PON3, ECT2, FMOD, SESN3, CIT, SLC35A2, CENPN, PSMC3IP, COCH, CAPN14, SMO, CLSPN, EPHA5, HYPK, MMP27, PBK, RIPPLY3, GINS2, SLC37A1, HM13, SPTLC2, OBSL1, GOLGA4, FANCI, ALG5, NDRG4, PTPN20, CHODL, PPM1E, WNT4, WARS1, PAX5, CD248, KIAA0040, LZTS1, KREMEN2, LALBA, DUSP4, PELP1, HDLBP, CCDC91, NALF2, RBM24, AHCYL2, OLFML3, GRIK3, PRR16, SPON1, ITGB4, NCAPG, IFT27, PAK3, KIF15, H1-6, ACSM5, MECOM, DNAH1, COL3A1, CAP2, DIAPH3, HPGDS, PDE1A, DDAH1, TFF3, SEMA3C, CPE, RAB18, CRISPLD2, CD79B, MAPK8IP1, POGK, RCN3, COL27A1, RRBP1, ERCC6L, HLF
Column: Table_2.XLSX-mRNA_EL_vs_PP-gene_name
Caption: lncRNAs between different comparison groups are shown in Figure 3D. Details are provided in **Supplementary Table S2**  Differentially expressed mRNAs and lncRNAs for three comparisons between different time points of the lactation stage  Click here for additional data file

Genes (528): KEL, CNMD, FAM78B, LTF, RBP1, DNAJC3, ASS1, TTLL5, TMEM171, COL1A1, SEMA3A, OLFM2, NALCN, RETREG1, LBP, CAPN5, CDH7, HHIPL2, MECOM, SLC3A2, SVEP1, MASP2, CIDEA, ELOVL1, IDH1, ALDOC, RASEF, LRATD2, LCN2, GAS2L2, EXOC1L, PIEZO1, CYP17A1, LY96, SORCS3, PIEZO2, CAPN6, DCAF6, NOP9, SFRP2, LRRN4, PLA1A, DZANK1, ATP2B2, CLGN, CDHR1, LRP1B, BCAT2, ANGPT1, GCA, VLDLR, COL5A2, ARHGAP26, KCNB1, TRIM36, TNS4, AHCYL2, MST1R, SLC50A1, CIMIP4, ADGRF1, GPAM, SOWAHB, MIGA2, COL16A1, DHCR24, CYTIP, RIPPLY3, TTPA, DGKB, GABRB1, SLC23A1, RELL1, PLIN1, RNASE4, ATP13A4, SLC1A1, INSIG1, OTOS, MCFD2, NIPAL1, NCOA7, DLK1, CCL28, ADCY2, ANKEF1, HIF3A, ABCC11, CNTNAP4, CDH3, MEX3A, AQP3, HK1, USP35, SAG, HS3ST1, PAPPA2, PAK3, SMARCA1, GPR15, SCUBE2, MS4A1, PSPH, LAMP5, UNC93A, CDH16, SPP1, LRRC39, SPTLC3, FCRLA, TBC1D16, IRS1, PELP1, CAPN14, DNASE1L3, GRIK3, TYR, PRSS27, EXTL1, LGR4, DIO2, SLC1A5, PON3, ARHGEF16, PLA2G6, RXRG, PCDHAC2, CCDC80, DNAJC12, ATP13A5, WARS1, GPR160, ELL3, LARGE1, SQLE, CISH, PALMD, RBP4, SLC25A4, IGDCC4, SLC5A9, CSN3, PCDH19, TGM3, CRYBG1, FZD5, RPS6KA3, MSMO1, SDSL, ADAM12, PPP4R4, TRIB1, LYN, CHRDL1, SLC7A5, UNC13A, SULT1C2, LRRC66, THBS4, GDF10, IGFBP5, PRADC1, RAB2A, EEF1D, RSPO1, LIX1, NLRP12, SLC2A9, HPN, WFDC2, LIPH, TPD52, HSD17B2, C1QTNF7, RORA, MPC1, TRAF3IP3, PENK, H1-6, ADAMTSL1, GPX3, HADHB, GREB1, ELFN2, DNAJC22, FABP3, LPO, PTPDC1, DGAT2, NKD1, GPR68, CPT1B, CSMD2, EMILIN1, SMG6, TPM1, ASNS, COCH, TMOD4, TNFRSF13C, HSD17B13, LIN7A, ODAD2, CHODL, MKS1, TMEM25, ALOX15, CXCL6, ADAMTS4, VPS35, FAM20C, PTN, SUCO, COL1A2, LRRC8C, BPIFB1, IFNGR2, PTHLH, YARS1, SYTL2, ARG2, KRT75, TLR10, LGALS12, GRAMD2A, GCAT, ADGRA2, DPEP2, ACSM5, TBC1D14, RGS4, SEC11C, CYP51A1, GPAT4, NFASC, LCN1, LRP2, MAGIX, C5, SLC37A1, SLC30A2, TMC4, CD79B, ZNF268, CNTN5, LALBA, MUC15, PROM1, PGD, FA2H, SLC25A21, IKZF2, CSN1S1, GAS2L3, GLDC, ALAS2, IDI1, EPHB2, EPHA5, PCDH10, PRR16, MAPK13, SLC2A1, TLCD1, WSCD2, GCNT7, DUSP4, FAM20A, DENND3, ZNF185, IFT27, PSAT1, ELL2, MAP3K19, ACSL1, PLEKHB1, SCD5, UPK1B, LPCAT4, PDZK1, MATN2, AXIN2, ACSM4, CATSPERB, LPIN1, RASSF4, PRSS22, PFKFB1, COL3A1, WBP1L, EFS, BTN1A1, CXCR4, GLB1L3, TIGIT, CES4A, TOM1L1, LIPG, RAPGEF5, THRSP, PACSIN1, PCK2, NUPR1, ST6GALNAC1, ACSS3, BCHE, MATN3, GPATCH8, KLF11, BICDL1, RELT, MANSC4, SPTBN2, CPEB4, ADAMTS9, ARHGEF2, CCL21, ALDH1A2, TNFSF11, EYA2, LRRC20, SESN3, ACO1, UGP2, SLC38A3, NRK, TWIST2, SLC1A4, FCGR2B, MOCS1, C9orf152, AR, PTK7, COL5A3, SLC13A2, LTB, KCNK6, TBC1D8, KL, TRIB3, KCNJ15, SUSD1, CCDC197, ATF4, NME4, VASH2, FGFBP1, PANK3, TNFSF13, CSN2, DKK1, PPP1R16B, CMTM8, MYT1L, WIF1, MGAT4A, CNNM1, ARL5C, SLC34A2, PIM1, SHISA4, C1orf210, TMEM132C, RAB19, DTX4, CCNYL1, RAMP2, CSMD1, ALDH3B2, MOXD1, GPRC5B, MFGE8, PLIN2, ADGRG2, ABI3BP, SHISA2, COL21A1, GNMT, NEFH, ZDHHC20, ADGRV1, SMOC2, TMEM184A, KY, ERO1A, C9, FAM110A, CCL11, CAMKK2, PKP2, TST, TBC1D9B, COL5A1, CIT, SLC35C1, NGEF, SEMA7A, WNT4, CRYM, MFSD12, ENPEP, PLCH1, COL11A1, PAEP, CIDEC, NPHS1, ZNF608, SLC4A4, CCN6, PCDH1, GP2, DCLK3, TRPS1, S100A2, ADAMTS16, PRXL2A, PCDH9, RHOU, PREP, ATF3, SPON1, MPC2, FERMT2, CTTNBP2, BDH1, CACNA1D, CDO1, ARL4A, MMRN2, PPP1R42, SPTSSB, PRND, SULF2, TFF3, LRRFIP2, GPM6B, LGI2, BRIX1, AARS1, SLC5A1, COL6A3, ASAP3, APOE, SLC17A9, FMO3, COL25A1, SLC25A29, PYCR1, TMEM132E, ST6GALNAC2, SERINC2, PDK3, PDZRN3, SLC60A1, SRL, KRT17, SLC25A34, COL13A1, SPNS2, DISP2, BNC2, GRIP2, LPCAT3, SIDT1, SMO, DDX1, SLC39A8, ISL1, CNTN1, SUOX, OLFML3, ANKRD22, BRINP1, ANKRD33B, SDC2, LONP2, XDH, NRL, TMEM120B, FRRS1, BARX1, TARS1, SLC7A11, HSPA12A, ABCG2, CDCA7, MRC2, DCDC2, GABRR1, PLSCR1, UNC13B, RASAL1, CXCL9, SPARC, PPP1CB, SERPINB12, LRP3, CRABP1, TSPAN1, ADCY10, IMPG2, ATP2C2, TTC23L, TTC39A, SLC5A5, ACSS1, MYH10, CHRDL2, PCOLCE, SULT1C4, DPP10, GDF2, RND1, KRT15, PIMREG, RAB18, MAPK8IP1, TMC5, WNK3, TBX3, CCDC69, SERHL2, GALNT5, TC2N, AP4E1, DDAH1, HNF4A, CITED2
Column: Table_2.XLSX-mRNA_PL_vs_PP-gene_name

Genes (10): WBP1L, RGS3, ANLN, VPS29, LRRFIP2, FBXL5, DUSP6, HK1, COL3A1, BIRC5
Column: Table_2.XLSX-mRNA_PL_vs_EL-gene_name

Paper: PMC7546800
